Paper: PMC3024871
Source: Rummagene, which extracts columns of genes from supplementary tables. Genes are given as human symbols even where the study used another organism, and not in the table's order.

Column: 1471-2105-11-S11-S10.nxml--Gene; 1471-2105-11-S11-S10.nxml--Tmis; 1471-2105-11-S11-S10.nxml--Ts
Caption: is impractical when Nh is large. We develop a heuristic procedure Heu-Label (Additional file **3**)  Experimental results when Ts varies0.55HLA-AHLA-BHLA-CHLA-DRB1HLA-DQA1HLA-DQB1
Genes (6): HLA-A HLA-B HLA-C HLA-DQA1 HLA-DQB1 HLA-DRB1
